Paper: PMC11702919
Source: Rummagene, which extracts columns of genes from supplementary tables. Genes are given as human symbols even where the study used another organism, and not in the table's order.

Column: TJP-603-45-s002.xlsx-Fig1-Fig1C
Genes (59): POLR1E, NAPB, TTC7B, ARF1, POLR3GL, SSBP2, SF3A1, FRZB, SYAP1, PDK4, QSOX2, ENPP1, ALDH6A1, ZNF10, HSPA2, ZNF692, BDH1, DHCR24, C7orf25, GPT, UBTD1, TSPAN17, MSL3, TRA2A, AASS, TIGD7, SPCS2, GAB3, ADAR, DDR1, RCAN1, HERC6, ZNF75A, ZRANB2, DBNDD1, BBOF1, PPM1K, PIGA, ST3GAL2, HNRNPU, HJV, FANCE, CLEC3B, CDK7, ZNF561, BCAT2, SIN3A, TAF11, SNAP23, LDHD, SLFNL1, DHTKD1, TAF1, AMFR, PITHD1, SAYSD1, GNG5, NEGR1, SSU72

Column: TJP-603-45-s002.xlsx-Fig3-Fig3A
Genes (156): SULF1, SERPINA3, TRIM72, SFRP4, CPXM1, CFD, DHX58, COL6A3, TGFBI, ALDH1A2, RPS3A, HELZ2, HAS2, ISG15, SDC4, ADRB3, CLEC3B, CDKN1A, LGALS3BP, FTL, SLC39A14, RCN3, PHF11, FN1, SOD3, ACSL1, SCD, AGRN, TAGLN, PLIN4, FETUB, COL5A2, FOXP1, CILP, IFI16, PABPC1, IL33R, ADIPOQ, LTBP2, UGCG, MMP13, SPTBN1, IRF7, PHLDB2, SEMA3C, LRRN4CL, MMP2, IL1R1, CCND2, PRG4, CXCL14, NES, MT1A, CXCL12, LY6E, SORT1, ANPEP, TGM2, SPP1, IL33, GBP1, FBLN2, EGFR, CXCL5, PCDHGC5, GALNT2, IFIT1, TIMP1, SFRP1, TPM4, PLIN2, STAT1, P4HB, IL1RN, AHNAK, SOCS3, B2M, IL6ST, ITGA7, PDGFRA, RNF213, TOM1, SP100, SRL, OLFML3, TMEM176B, PLIN1, CD36, STAT2, SLFN11, PODN, ENPP1, SERPINE1, PYGM, NEO1, MFAP5, IL4R, USP18, CCDC80, ERRFI1, CCBE1, AKAP12, CYP1B1, ANGPTL4, PHGDH, CRABP1, SGK1, LAMC1, BICC1, SPARCL1, CHL1, TOR1AIP1, SERPING1, PLTP, IFI44, ATP1A2, FLNC, PNPLA2, VAT1, MEDAG, GBP4, GPNMB, LPL, PENK, LOX, IGF1, TMEM176A, BGN, APOE, EMILIN1, LOXL3, COL14A1, GREM2, IRGM, SAMD9L, APOD, PIEZO1, IFIT3, CFH, RDH10, RTP4, PCSK5, SLC16A2, LTBP1, BST2, FABP4, IL13RA1, LARS2, DCN, INHBB, PARP14, MYBPC1, GSN, LMO7, GPC6, VSTM4

Column: TJP-603-45-s002.xlsx-Fig3-Unnamed_11; TJP-603-45-s002.xlsx-Fig6-Fig6D
Genes (5): TIMP1, COL5A2, SPARCL1, BGN, COL14A1

Column: TJP-603-45-s002.xlsx-Fig5-Fig5G
Genes (49): CXCL14, SAMD8, PAK1, PDE11A, ASTN2, CSRP3, PRDX1, MFAP5, TP63, ATP1A1, XIRP2, GOLIM4, BRF2, EMP1, TMEM161A, ADAMTS9, CMBL, BLCAP, PLXDC1, SLC16A1, CLCN4, MDFIC, CYCS, SF3A1, SMPX, RNF169, KEAP1, VDAC3, TRIM32, IL6R, SLC25A28, TRIM39, DSTYK, DDI2, ZFAND5, ANKRD1, HK2, FOXO4, EGFLAM, PPM1B, PPIF, ENPP1, IMPDH2, MYOT, CEP68, CRYAB, TM4SF1, CD99L2, SHISA5

Column: TJP-603-45-s002.xlsx-Fig6-Fig6C
Genes (14): HEG1, CD99L2, FAT1, CLIC4, WDR5, PSMA7, SF3A1, RORC, SLC25A28, TAGLN2, NUP93, TM4SF1, STARD13, MBD1
